Paper: PMC12962389
Source: Rummagene, which extracts columns of genes from supplementary tables. Genes are given as human symbols even where the study used another organism, and not in the table's order.

Column: NIHMS2143089-supplement-nopg-2025-0023-File014_xlsx.xlsx-Sheet1-Unnamed_59
Genes (5): TBC1D9, PREX1, RALGAPB, RASGRF1, VAV1

Column: NIHMS2143089-supplement-nopg-2025-0023-File014_xlsx.xlsx-Sheet1-Unnamed_60
Genes (6): MAST3, CIT, JAK1, SNRK, ATR, MTOR
